Gene lists read by software from the paper's tables and supplementary files (Rummagene). Names were converted to human gene symbols, whatever the organism studied; row order is not kept.

Genes (801): LRSAM1, NXPE3, CACNG2, GNA15, MUC17, FOXO1, RAB7A, SLC24A2, TPBGL, CYP26B1, CLMP, CYGB, KSR1, GPR88, P2RY13, TBCK, DCAF12L2, MED27, MRPS14, ARHGAP19, EHBP1, TNR, RLIG1, COL1A1, TM4SF20, SUPT3H, NGFR, COL12A1, HVCN1, HOXC10, ST8SIA2, KNCN, MROH9, FOXRED2, AGTRAP, MOBP, ZNF792, IQSEC3, USP49, PDX1, PECAM1, ADD1, F9, NRN1, LENG8, PIP4K2B, ADGRL1, CNNM2, RAB37, HIF3A, POLR1H, GP5, ZNF703, HYCC1, MVB12B, NR3C1, PARVA, DIDO1, ADGRB1, TMED7-TICAM2, CBX2, SLC5A3, VPS4A, FRYL, CASTOR2, ERC2, NOVA2, ZNF609, PRIMA1, MKRN3, TGIF2, RAB6B, CNST, TBC1D16, ABLIM1, ST7, ITGB3, COP1, SNCG, NPTXR, MAX, MSL2, INHA, HOXA2, NDUFA10, UNC5B, ZFTA, LMLN, CDH24, PDCD10, GJA5, GRK3, GABPB2, SCRT1, PPP1R18, PRKG2, GPATCH2L, RIBC1, SORCS2, E2F1, CCND2, HELLS, CDC42, H6PD, MRRF, CAPN1, GEMIN7, KLHDC8A, CEP63, DLK1, MTSS2, KIF21B, NRXN2, ATF5, EFNB1, MMP28, RAB30, XPO4, KCTD16, GUCY1A1, PLPP5, ATP6V0A1, SPN, ARFRP1, SPRYD7, ANKRD45, FKBP5, ANTXR1, NFAM1, POLR3GL, CACNG3, SLC24A4, GRM4, ZNF699, RAB28, GNG2, RIOX2, RIMKLA, TOB2, WIPF1, OGT, ZMYND11, CRTC1, MEX3A, IRX5, SLC15A2, SOCS7, PITPNM3, HOOK3, BTF3L4, MED13, PSME3, RIMBP3B, AKTIP, ZNF208, NACC1, EIF4E1B, DTNB, KCTD2, FCHSD2, KRTAP5-7, DLG3, WDTC1, NDUFAF5, UBE2D2, ENTREP3, PALM, VEZF1, THTPA, MPIG6B, RNF41, CDK18, MTF1, APBB2, S100A7A, CDH15, VPS26B, ECM1, FRAS1, ABHD2, STK40, MID2, URM1, SP7, CDC42SE1, ABI2, FBXL20, SEZ6L2, NRP2, SASH3, BCL2L2, RBM44, VPS11, CXCR1, NLRX1, SPRN, ZNF391, ZFHX2, GRIA3, NXPH3, FBXW11, MIDN, DMWD, CPLX3, CHN2, TNPO2, TMEM201, PPP1R12B, MRPL43, RARG, ORAI2, ERVMER34-1, ELFN2, CASR, PAQR8, S1PR1, SLC46A3, CTF1, SLITRK2, OTUD5, PHF24, ALKBH5, CHIC1, C11orf98, SYNPO2, ELMO1, SMG5, RAMP2, CSDC2, SLIT3, EMID1, MOXD1, PLEKHM3, KICS2, TSFM, ASPH, NKIRAS2, P2RX6, TMEM169, BLCAP, CEP41, SMURF1, HTT, PHF1, GNB1, NRBP2, CLTB, SH3PXD2B, GATA4, TMEM86A, ZNFX1, KLF12, CANX, ABCD1, DMKN, TMEM121B, TBC1D3H, SLC39A2, FAM124B, UCP2, VAMP2, ZC3H12B, MAP4, TBC1D13, DCLRE1C, SLC7A5, STUM, RPRD2, ANO1, TREML1, SH3BGRL, TIRAP, ATF7, ABCG4, SMOC2, HS1BP3, SLCO1A2, TMEM184B, MECP2, TIMM13, GNAO1, SH3GL2, SASS6, KDM2A, SPATA6L, STK35, NTN1, TMEM214, ESRRA, ZMYM3, CBFA2T2, IGF2BP1, KIAA1671, MRPL49, ZMIZ2, PVALB, IQSEC2, HIC1, LTBR, TRIM71, CORO2A, TNRC6B, STAT3, PITPNB, NCAPG2, PIMREG, HSPA12A, CDH8, SCRN3, SLC25A20, CSTF1, GABRR2, MANSC1, KLHL26, GRAMD1B, RSPO4, PCYT1B, IL33R, RBP2, KIAA1549, POLR2F, RIMS4, ARL17A, EFEMP1, FAM178B, TPPP, CDH26, CD274, B3GAT1, CCDC141, PHF12, MYBPC1, AGPAT5, RPA1, PXN, SLC6A11, UGGT1, BTBD9, DDX3Y, PLAC8L1, MFRP, ANKS1A, CD46, CHST3, RBFA, KCNJ16, EEIG1, FGD6, SKP1, ZNF324, LRRC27, GLIS2, XRRA1, NOS1, ACP7, WEE1, NOL6, ZNF618, GPATCH8, KCNAB2, TINF2, SCN4A, SPRY3, KREMEN1, ISG20, FOXP4, CD4, SHISA6, PEDS1, NHSL3, TMEM59, RPH3A, RAVER1, PLCD3, HSPG2, AP5S1, HK1, PACS1, AMOTL1, NFATC2IP, SYT11, CTXN2, NLGN4Y, TMED4, BAIAP2, BTRC, MGAT1, BMPR2, SLC9A1, NPNT, SHISA9, KDELR2, PRLR, SIX3, TGFB3, PRKACB, AGAP5, SSR2, SQSTM1, AUTS2, KLK4, ENOSF1, ZCCHC14, YIPF6, EDDM3A, SLC30A3, NRBP1, SLC1A7, TMEM135, INO80D, AGAP9, MTCL2, NFATC4, VAV3, PLEKHO2, CYP8B1, RPS6KA5, SPEF1, ZNF652, GPC1, POU2F2, C5AR1, AQP10, GPR107, CD160, ZNF592, PSMB9, PSMB2, SALL2, OCRL, SLC38A5, RIMBP3C, MAMSTR, EIF4G2, COPA, TMOD1, SEMA4G, FAM222B, ZNF831, SEZ6, HLCS, ITGA10, RUSC1, CCDC30, CCDC86, SERBP1, APLNR, YTHDF3, TRIR, ANXA9, KRT82, SLC23A2, CBX8, SPRR4, ARHGAP1, CBX6, CDSN, PID1, RTKN2, UBR4, SLC5A8, ADPRM, OPCML, C11orf58, AMOTL2, HIP1, ATOH8, XIRP1, PPP1R7, PLXNA4, RIMS3, SV2C, ARPC4-TTLL3, EP400, GRB2, ARL8A, CLIC5, PAK2, SMG6, DNAJC5B, ZFYVE28, TRIM34, SKI, ZNRF3, KRTAP4-7, KCNQ4, DOT1L, ZBTB40, SLC7A8, HAPLN4, PLCB3, ADAMTS2, GIGYF2, HMGA1, CD3E, IL17RA, SPATA31D3, HOXC13, MANBAL, FXR2, CRIPT, PML, WNT1, SSTR1, TMEM151B, POU3F4, LZTS3, CLSTN3, C1QTNF5, FAM120C, GRINA, RIMS1, SYNGR2, PLXNA1, SFXN3, R3HDM1, KCNB1, LRRC59, DNAAF9, EIF5A, MARK2, HIVEP1, GRWD1, SDC3, TXN2, SMC1A, FAM219A, PEX13, MMP8, NPTX1, USH1G, IER5L, SLC4A2, ENDOD1, LCTL, TPCN1, RETREG1, SOX6, CARNS1, GSK3B, RET, GSDMA, PHACTR1, CIAO3, TMEM123, COPS7B, NOLC1, ZNF384, GSS, CLPTM1, MTSS1, LRP10, UBE2V1, ZMYM1, LRRC20, PTPRR, KLHL25, ROCK2, FOSL1, POU2F3, R3HDM4, RPGRIP1L, ARSG, MKI67, IDS, APPL2, CTNNBIP1, KIRREL3, USP2, TTLL4, NACC2, CCND3, TRABD2B, NREP, ADCYAP1R1, LYVE1, NCOR1, NR4A2, CFAP74, HOXA7, IRX6, MFAP5, RNF157, EXPH5, NCOA7, TRIM44, PLEK2, PCSK9, GFAP, HTRA3, CLIP4, TBC1D5, NSD1, PPP1R27, LRP6, TOMM34, ANGPTL2, RAB3A, ADAMTS15, KCNC3, DSCAML1, APH1A, PRRC1, HEBP2, STK24, AIF1L, CARMIL3, EEPD1, DIRAS2, ATP1B2, COPG2, ZBTB7B, MDGA1, PRKCSH, LARP1, RBM20, ZBTB7A, WWC2, P2RY10, POU2AF1, KIF1B, PCP4, USB1, BCL2L15, NPLOC4, CAPN15, KCNC2, ATXN2, UBQLN2, DIAPH1, ZSCAN22, TBCEL, F12, FCGRT, RRP15, TOM1L2, EPHB2, HBA2, CACNB1, LBHD1, BORA, PXT1, ACTR3B, N4BP1, AGAP1, KSR2, RFX2, BAZ2A, COXFA4L2, CELF3, GNG7, NEMP2, TXLNA, SDK1, PDE4A, MTMR4, PIANP, CCDC6, RNF44, CBX5, SLC13A5, FHIT, RIMBP3, PRRC2B, CACNA1I, KCNIP2, SAR1A, RAD54L2, ERCC1, MARCKSL1, YWHAE, SOX12, ME2, LRIT2, CLEC4E, CYB561D1, GPLD1, SPTB, HIPK2, WNT8B, TRIOBP, DUSP8, HR, SLC35E2B, SPATA31D4, KIF11, TRIM6-TRIM34, PRICKLE3, IRAK1, CPEB1, RIMKLB, AHNAK2, COIL, JPH4, SYNGR1, HORMAD2, TFAP4, OLFM2, SPRYD4, CDH13, PTPRF, MZB1, SLC38A3, SDK2, PAX5, TICAM2, SLC24A3, SARS2, AZGP1, FAM78B, NAV2, PLS3, FAIM2, CUEDC1, IL10RA, DTNBP1, HYKK, SAMD4B, SRGAP1, C20orf96, KMT2A, STEAP3, AOC3, TEX261, PRRC2A, APBA1, LASP1, DPF1, ZNF423, SHISA7, LDB3, XYLT1, IKZF4, MTA3, GNRHR, MCRIP1, CRK, NOVA1, MXRA7, UBE2W, CNBP, TGOLN2, XYLB, AGAP3, FOXL2NB, ARMS2, PIGS, ALPK3, APOOL, PLA2G4F, TRIM39, GTSF1, SH3PXD2A, CD84, NKX3-1, VAX1, MUC3A, ZNF660, STMN1, GSK3A, CASP14, CGN, OGFOD3, EN2, STK32A, NALF2, PARP3, DIRAS1, GFPT2, OSBP2, ZNF737, GLUL, TTYH3, CAMTA2, ARRB1, RAPGEF1, HIC2, RUNX3, ACVR1B, DOK2, YIPF2, CAMKMT, CLMN, STRADA, RFFL, CSN2, SNX33, CEACAM6, TRIM67, HLA-DPB1, REXO1, CADM3, S100PBP, WSCD1, REPIN1, ENTPD6, SLC25A53, CPA4, ELAPOR1, CRAMP1, S100A3
Column: mmc4.xlsx-score_above_50-Unnamed_3
Caption: Multimedia component 4

Genes (767): LSM7, TFR2, TSC22D1, FKBP10, MRPL50, BDH2, ZNF223, ARPC5L, IP6K2, CCNB1IP1, COA5, NDUFAB1, RNASEH2C, PDK1, SLC16A3, VEZT, DYNLL1, TCF4, RTRAF, XAGE2, LPCAT3, LNX1, COPS7A, FBXL5, ADA, ZNF768, PPIC, ENSA, SLC30A10, AKR1C2, PBXIP1, SNCA, ERCC6L2, C5, SNX3, SCRN3, FSTL1, SLC35G1, PARP8, ISCU, GJB1, PCED1A, RHOC, C12orf76, MRPS16, SLC18B1, SLC39A1, CXCL8, NREP, EIF4E, CCNB1, TUSC2, PGK1, ATP5MK, SERPIND1, UBE2L6, IFT80, FGL1, BCAM, TAF1D, RND3, FANCL, NPIPB15, C18orf32, AIG1, CRYL1, ZNF117, OARD1, MDM2, H1-2, CLDN7, TMEM151A, COL9A2, ERLIN2, ORMDL2, TBCB, DEFB1, AGT, ENO3, ADAP1, DNAJB9, CNPY4, BCL2L12, PSMA5, NEMP1, COL27A1, CHTOP, SEPHS2, UXS1, COG6, RANBP6, SPOCK2, HABP2, MIA2, ISCA1, YJU2B, NKTR, VPS4B, CASP7, CENPK, BPGM, NDUFS5, C2orf68, RAB34, STOM, NDUFC1, TTK, NADK, AK4, DHRSX, GOLGA8A, PDLIM2, IMPDH2, KDELR3, VEGFA, TMEM192, TMEM14C, ASAH1, ATAD5, ATP5F1C, SERPINB1, GTF2A2, AKR1C1, OBI1, HCFC1R1, DNAJC8, WDR70, BTD, SYF2, SENP3, CNIH1, PFDN5, HPN, RPN1, NECAP1, SEC61G, ALG5, U2SURP, ADPGK, SS18L2, CSTA, NIPSNAP1, FBXO2, YPEL5, MRPL30, TRIOBP, IRF1, SPON2, GSTM1, ZC3H11A, GDA, ADM, PVR, P4HA1, BZW2, ORMDL3, ORC3, NFKBIZ, MICAL2, STAT2, MRPS33, SLC50A1, MRPS15, PARL, HMGN3, TMEM45A, ARPC2, OCEL1, GSTA4, ALB, C5orf15, TFPI, PEX11B, IAH1, LAMTOR5, SCAMP1, SEMA6A, CPT1A, RPL11, LGALS1, CCNT2, NDUFAF3, ARF4, SDHC, APEH, NDUFA1, TM7SF2, TOM1L1, SLC17A5, ZFC3H1, PSME1, MUC15, PSMD13, TSPYL2, NAT9, LSM3, GSTM3, LIPA, CRBN, PRDX5, ZFP36L1, NICN1, HSPE1, LZTS3, COMMD3, HMGCL, TRANK1, MAT2A, WRAP73, SULT2A1, TMEM39A, NLRP1, RPL32, UNC93B1, ARPC3, NDUFC2, DPY19L3, ACADVL, TTC14, YIPF2, SCP2, GLS, BCAP29, DYNLT1, MMP13, UBALD2, SDHB, MPI, NPIPB12, PPP1R2, TSPAN13, RAB11A, PMPCB, TMEM45B, FUCA1, LUM, TMEM59, ATOX1, NUP88, FAM32A, C2CD5, GABARAPL1, BBS2, CRELD1, MPND, AK6, MED31, TNFRSF10B, GOLGA2, RAD18, ZNF567, NAT1, ATP5F1E, GIPC1, ALS2, TM2D2, FKBP8, EFNA1, MYO6, SSH3, S100A14, TBCA, MPHOSPH9, ENTPD2, HMGN4, PNRC2, SLC29A4, H2AC6, PYM1, YPEL2, PARP9, DDX17, PDHB, CPB2, MORC4, RAB18, VPS25, RPL22L1, RER1, IL1RAP, RPA3, PPIE, ZNF101, SLC39A13, DMKN, ENTPD5, EMB, SMPDL3A, NDUFA6, STARD4, FABP1, COL18A1, ERP44, CMC4, COX7C, ABCC9, SAP18, USP16, TMED10, ZNF708, ZRANB2, PIGZ, NEDD8, CHMP5, ACAD10, B9D1, DNM2, RPL35A, GPC3, BSDC1, SERPINF1, COX7A2L, NDRG1, CREBZF, RABAC1, MRPL49, CERS5, LLPH, RPL7L1, CNOT12, METTL4, EPB41L2, LENG8, ASNS, GSN, H1-0, CDK1, CSAD, CORO6, PTRH2, CAT, PIGQ, RPS27, HP1BP3, IVNS1ABP, SLX1A, NIPSNAP3A, NOP10, ZFYVE16, GALNT3, NR1H4, ZDHHC4, MFF, TPI1, CAPNS1, ARL6IP4, CSNK1G3, FGG, PTGR1, PGLS, IQCB1, RPS13, STAT3, UROD, RAB13, C5orf34, SLC29A1, KIAA1328, SHTN1, APOH, GTPBP2, MYL12A, NAGLU, PRAME, PLBD1, FAM241A, RPL13A, DBI, GRTP1, TXNDC12, SOCS4, SNX1, TTC17, QPRT, MAGEF1, IFI27L2, ATP6V1F, DENND2B, MGST3, CBR4, SEC11A, UGGT2, MIER3, RTF2, ORAI3, SLC25A39, LYSMD3, PIP4K2A, PFDN4, SATB1, WIPI1, ATP5PD, SENP7, C1RL, DNASE2, GABARAP, ALDH18A1, PTTG1, TMEM138, ZNF226, HJURP, PREX2, EXTL2, DAD1, CEP41, RPL39L, EMC2, STK11, RPL3, FAM114A2, GMPR2, TGFBI, RFX5, COX7B, RPL30, TMEM140, HAVCR1, PLIN2, RTL8C, APOA2, C14orf119, ZNF174, SLC25A36, TGIF1, MBIP, SMYD2, TP53INP1, MDH1, NAA40, TVP23B, PITPNA, PILRB, TMEM14A, MBTPS1, SEM1, PPIH, FAXDC2, LAMP2, P3H3, MPV17, ANAPC16, ATP6V1G1, CERS2, TUBB2B, SULT1A1, PNISR, KRTCAP2, ENY2, UBXN6, MAOB, METTL23, LRRC28, TMBIM6, HDAC10, LRRN3, HAX1, GPALPP1, PDE8A, PSMA4, EML2, VAMP8, GADD45A, FUNDC2, ASMTL, PABPC1L, RHEB, CCDC82, COX6C, TSPAN15, ABRACL, GOLGA5, GALNT2, MAF, DMTF1, LGALS3BP, GTPBP10, BID, PEX2, CNTRL, HPGD, MXD4, GTSF1, USF3, CLK1, TANK, MCEE, POLR2H, CEP55, YIPF1, PSME3IP1, OSMR, COX5B, CKS2, CTSL, CLGN, C1orf115, MRPL36, MRPS10, CRABP2, COX17, LRRC40, SLCO4C1, TC2N, MPPE1, GTF2E1, TXNDC17, PFN2, LAMB1, CUTC, PCSK9, ST6GALNAC6, PPIB, ALAD, LAMB2, GRINA, REL, ZNF91, ARRDC3, ZCCHC9, ZNF518A, TMBIM4, PEX19, PRICKLE3, POMP, NPC2, LSM12, ZFYVE19, AFMID, RNF19A, LAPTM4A, RRAS, CHKB, SERPINF2, NFIL3, MCOLN3, PRDX4, SRPK1, KGD4, PNN, PDE3B, TUBA4A, GABARAPL2, POLR2K, CCNH, RHOBTB3, GSKIP, PRR11, HGD, IFITM3, THYN1, SRP19, PSPC1, WSB1, HMG20B, SAR1B, ZNF148, C1R, SF3B6, NTS, CD59, PSME2, IPO8, ZSCAN30, LAMTOR2, ELOVL7, MOB3A, TSPO, TMEM126B, SERPINB6, ATP6V1E1, PDIA5, IFT22, AAMDC, FBXO22, UBE2T, UBE2M, HEBP1, MEIS2, OGT, MRPL14, ARSA, OXA1L, TCIRG1, PCMTD1, ALG13, LSM8, FAM219B, SCO1, FSCN1, TBC1D30, NPIPB4, RPL21, RPS11, SGO2, LGALS14, TMED4, EFEMP1, DCUN1D1, ANAPC13, KCNJ8, MSL2, PABPN1, DAZAP2, S100P, TOP6BL, TF, FAM162A, CAPRIN2, CCDC32, SERPINA6, SLC22A9, TXN, ANKRD49, RHOT2, SOX13, RARS2, TBK1, TPST1, PNRC1, NPIPB3, NDUFV2, RPL15, GC, SCIN, COX6A1, VPS37A, BPNT1, REEP5, CHMP3, LGALS8, CPEB4, IFNGR1, LGSN, PIN4, C12orf57, CYCS, CNIH4, SCNN1A, UQCRH, EPHX2, ATP5MG, TNFAIP1, CYB5A, MOXD1, TUBGCP6, SNF8, CDKN1A, ARL6IP1, TLE2, EIF5A2, VPS72, NARF, COXFA4, EPM2AIP1, F7, EIF4A2, DALRD3, CD9, RNF7, SELENOS, STX16, C3, UPK1B, SLC31A1, SHARPIN, VAMP5, SNRPG, ERGIC1, SLC6A8, SUB1, CBS, PHKA2, CA3, USP15, MGST2, ZNF749, DDX19B, B2M, TAF12, EIF3L, TCEAL8, ITM2B, GRIPAP1, RCCD1, IGBP1, RNF146, GSDMB, ENTR1, MASP1, TTR, ACOT9, MFN1, ATP5IF1, PTPRA, SERPING1, LONRF3, EIF1B, GATD1, COX7A2, COA1, RPS27L, CCDC14, SMIM15, MSL1, PPP2R5A, CZIB, SAT1, FKBP3, ARGLU1, RAB5B, SLC16A9, IDH2, SUMF2, PAM, NOC3L, PHKG2, NIT2, FRRS1, PSMA2, COPZ1, SDHAF4, HHEX, ZNF561, ELP4, AMBP, IFNAR2, HOOK2, PTDSS2, TMEM230, ECHDC2, FNBP4, UBB, PFDN1, SERPINA5, POLR1D, FAM193B, MGST1, FZD4, FDFT1, M6PR, KIF12, CIAO2A, PMM1, ART4, CCNL1, SRSF5, MIS18BP1, ABCA5, BET1L, PECR, DERL2, SSBP2, MANF, BMF, INHBE, RPS25, MYSM1, MAPK12, CKS1B, FRS2, TMOD1, CUEDC1, POC5, IDH1, NDUFB4, A2M, BTN2A1
Column: mmc4.xlsx-DEGS-genes_downregulated_in_the_transcriptome
Caption: Multimedia component 4

Genes (1055): SCAF1, FBRSL1, MAPK9, MCM5, LMNB1, TSR3, NCLN, NES, APOA1, HGS, KRI1, HNRNPK, LRP5, RRS1, LRRC8A, CPLX1, ARID3A, KAT6A, PID1, HMCES, APLP1, METTL1, RPS2, PTMA, DOT1L, PRPF8, MDGA1, JUND, NUBP1, ZMIZ1, KHDRBS1, RAB11FIP4, ENOX1, NUPR1, KDELR2, DLG5, MAML1, DVL3, BCAS2, TSPYL1, AURKA, TUBA1B, MFSD12, GLDC, FBLN1, SLC3A2, MCM3, ORAI2, MRPS9, UBFD1, DTX2, GTF2IRD1, LIG1, TRIP10, EMC8, SAC3D1, HSPA2, NFIC, PXDC1, PARP1, IMMT, ACTB, SKI, PRKCSH, TRRAP, TAF6L, H2AC20, ZMIZ2, MATN3, LETM1, SLC20A2, UBR4, MLF2, C9orf40, OAT, INHBB, FBXL12, RHOA, PSMD11, FOXQ1, MCUB, ACTR3B, KIF22, INPP1, L3HYPDH, ANKS3, LITAF, FASN, ARHGEF10L, WIPI2, GLIS3, CNPPD1, PRNP, DCAF7, SENP1, PCDHB5, ALDH2, CCNI, AKAP8, TAMM41, SLC25A14, KRT18, EIF4H, TBCE, MRFAP1, EZR, PRRC2B, GREB1L, CAMK2N1, SNRNP70, POLD3, ATP13A2, AP3D1, DDX27, CMTM4, MAEA, TJP1, NR2F6, SQSTM1, ECHDC3, HNRNPL, INCENP, EHBP1L1, SLC7A1, WDR77, MCM4, CCN1, BYSL, UNG, HUWE1, CREG1, TAOK2, ADCY9, SF3B2, CFL2, PKN3, NAA60, SRP68, ZNF672, EXT2, MYADM, PREP, PIR, NUP93, SLC8B1, NOP2, LYRM1, UBN1, PSMD2, PTCD3, CHERP, ENO1, DDX6, SEC23B, EIF4A3, SLC25A33, PMP22, GNAS, TNFRSF10D, RNF220, KDSR, BRD3, POLR1E, GSE1, PEPD, MMP9, SF3A2, SREBF1, B4GALT5, WDR5, CCT3, OCIAD1, NECTIN1, ING5, PITX1, PLEKHA7, YAP1, MEN1, LRP1, KATNB1, AP1M1, DNAJC5, METTL2A, PPID, TMEM132A, PLA2G15, ACLY, MCM2, ADAR, PROSER2, MMD, GEMIN5, RERE, ACOT7, CRYBG1, PDIA4, WSB2, GEMIN4, WASHC2A, AHSG, ZNRF1, MAZ, NFE2L1, MEX3D, PACSIN2, YBX1, E2F8, FBLIM1, MTCL1, CENPV, NAT10, TPGS2, PTBP1, MAPK1, KDM5C, BRF1, SLC39A14, NELFA, ANKFY1, SART1, SMC1A, ZC3H18, ALAS1, GOSR2, FUS, GAA, RALY, TUBB, LMNB2, EMC1, FIZ1, PLEKHB2, MYBL2, ZNF530, RRP9, PTPN23, AGO2, XRCC6, ALDH4A1, DYRK1B, FBXO9, CCT4, IPO5, BRD1, CDK16, GRWD1, MMP15, PRR12, POLD1, CCNK, YBX3, SHMT1, GPRC5A, MGAT4B, GCN1, SLC5A6, FURIN, U2AF2, DUS2, BANP, CEBPB, ZC3H7B, MT1X, IGF2BP1, ATAD3B, ASAP1, SLC25A5, UPF1, C1orf198, TRIM28, CSK, OTUD5, TCF20, RAB11FIP1, TGFBR2, RNH1, RAD23B, REEP4, CLUH, TOP3B, COL1A1, RPS12, TMEM109, RIPOR1, LRRC47, EEF1AKMT1, TRAM2, PDE12, EGFR, ZFP36L2, SURF4, INPP5A, TNS3, SPTBN2, SELENOO, USB1, PSAT1, DERA, GOLGA3, FLNB, SOD3, FBXO28, MACROH2A2, ARHGEF18, GYG2, CDCA4, ZNF414, CDC45, IL18, SOX9, STEAP3, ASF1B, RAP1GAP2, DHRS13, TMEM70, LRRC45, RAB4B, RHBDD2, H1-10, ALYREF, SUMO2, SAFB, RIOX1, EXOSC10, IQSEC1, GALNT11, TPP1, ARSB, GSR, TTLL12, AKAP10, NPTN, GRB10, ADGRA3, ZNF574, HPCAL1, RPL8, INPP4A, BRD8, RPL18A, CITED4, FAM168B, PLXNA1, KDM3B, MCM7, ILF3, LGMN, SRSF4, JUP, GINS2, STK24, MYO1D, ABHD2, VAMP3, CRKL, SCRIB, USP39, C1QBP, SRF, PA2G4, FTSJ3, PUF60, UPP1, AGRN, KIAA0319L, SFPQ, TAF4, ANTKMT, NID1, DENND6A, CIZ1, KDELR1, WIZ, PRR15, GNL3L, NSUN2, ZYX, DDB1, MKRN2, WDR4, LARS2, DDIAS, PC, RPL19, FAM120A, VCP, RCC2, SIVA1, PACS1, SGK1, NOMO1, SNX27, NSD2, CDC42EP1, LIFR, RRBP1, SARDH, SIPA1L3, SPATC1L, CARM1, TMEM94, UTS2R, RBM3, SPRY1, NUAK2, GRK2, TUBB4B, USP22, CYFIP2, ADRA2C, FXR2, SF3B4, SMTN, GTF2H3, MICAL2, HNRNPA0, ARPC5, PRDX6, CNOT10, CCDC117, SHROOM1, DIS3L2, MISP, AIRIM, SERPINE1, LUC7L2, CTXN1, NUP210, HR, SACK1H, MEX3C, PATL1, EIF4A1, GPT2, GPRIN1, PPL, CERK, PCBP1, HYOU1, SLC25A22, WDR1, MYBBP1A, PDCD5, CHTF8, ANKRD52, RBP1, ZNF691, ATP5F1D, TM4SF5, METTL5, SDF4, POLRMT, PTGR3, CTDSP2, PLBD2, INTS1, CDC25A, BRPF3, SRSF2, CLPTM1, TOX4, ADIPOR2, DNAJA3, WWTR1, BIN1, LRPAP1, MED15, CHIC2, XPO5, BRI3BP, SSRP1, PAK1, CDT1, EIF4G1, NUP43, FOXA2, LDLR, AVL9, SNRPA1, GAL, CTCF, MORC2, RRM2, FRMD8, SPTBN1, POGK, PTPRU, PSMD3, DUSP1, MFHAS1, SLAIN2, STX12, MZT2B, HEG1, OGDH, DUSP9, SMARCA4, CSNK2A2, ADRM1, JDP2, WDR45B, LONP1, TXNL4A, MYORG, GAR1, IMMP1L, FAF2, PKM, FAAH, IMPDH1, ARHGDIA, FN3KRP, HTATIP2, CYB5R4, NUDT8, FARP1, CDC34, RRP12, PPFIBP1, SRM, RNF114, PHRF1, BRI3, LAMC1, FKRP, NEDD4L, CAMSAP1, NDST1, AMBRA1, RBM19, PDAP1, STX3, FKBP4, MBOAT7, RBPMS, CD81, CITED2, EPHB4, MRPL18, AP1B1, DGCR2, NACC2, SLC1A4, PIGS, B4GALT1, HNRNPM, SALL2, RAB3IP, ABHD12, HNRNPLL, NPAS2, SPOP, TOMM40, PTGES3, ZBED4, FYRD1, PASK, NANS, MAP3K6, WWC1, HCFC1, APOE, SRSF9, ETV4, SLC10A3, TTLL4, SELENON, TSR1, LAMA5, PRDX1, AMFR, FDX1, DNMT3B, ABLIM1, ENC1, SDHA, VCF1, SUPT5H, CHCHD3, PFAS, SH3GL1, BMP2, UBAC1, SETD7, RPL4, SEC22A, HEXIM1, BRD4, NDUFA10, TOLLIP, RPL13, UNKL, VAV2, TMX4, DBNDD1, SYT12, BCR, PDXK, NCAPH, TYMS, RAB15, RAB7A, NINJ1, ANKRD9, HSP90AB1, PAFAH1B2, KIF1C, CCND1, DIMT1, MEAF6, RASSF3, PLEC, MTHFD1, HEBP2, TMEM52, TIMELESS, KCMF1, ZNF296, ELAVL1, SRRT, POLR1A, PLOD3, CRACD, THAP11, GPATCH4, FOXM1, CTBP2, RREB1, HIRA, HCN4, SLC46A1, MAST2, ABCC1, SMARCD1, ATN1, USP10, FGFR4, SLC1A5, GTF3C4, PTMS, HRAS, ODC1, UAP1, C6orf132, SLC6A6, FAABTP, PSMG1, SACK1D, DNMT1, EIF3F, YIPF4, PRPF19, SLC23A2, UNC5B, WARS1, FBN1, KLF11, RPIA, AFG2B, PER1, IL17RB, BCL9L, PPM1G, TCF3, SMNDC1, TYRO3, CNOT1, AIMP2, CMIP, TM9SF4, RP2, CNOT3, VCL, ATP1A1, ARID1A, BSG, TRAK1, H2AZ2, RPN2, PPP6R1, RMDN3, ZNF74, NONO, ARHGEF5, KIAA0930, LOXL4, SLC7A5, PSMA7, TMEM165, DLAT, FBN2, MYH9, BLOC1S4, UBE4B, CDC37, CHKA, SPIRE1, AP4S1, KAT7, SLC25A23, PDRG1, CPOX, RAB11FIP5, SH3BP4, KMT2D, TMEM43, GPC1, DGAT2, HNF4A, ATF7, TBCCD1, PGP, BCAT2, TLN1, DAZAP1, RNASEH2B, CRTAP, SLC34A2, MIMS2, MIDN, MZT2A, FAT1, TMC7, KDM4A, PSMC4, SNRNP200, MTHFD1L, UBA1, CLU, SF1, OLFML3, UBE2D2, POLE3, SFXN1, PFN1, NR2C2AP, NCOR2, TOR1AIP1, DAG1, DCTN4, AKAP1, ARID1B, DPF2, BLMH, PRKD2, SBF1, CSGALNACT1, CENPX, HSPG2, YARS1, BAIAP2L1, NDFIP1, KCTD5, CNST, IER2, PLXNB2, DPYSL5, ASCC1, KRT23, MAP7D1, GOLPH3, RPL35, DPYSL3, ATP2A2, CRIM1, CTBP1, PAF1, NOLC1, GNA12, CCNF, AGA, UBAP2L, AP2A2, GBF1, NID2, EEF2, UBE2E3, CTPS1, QNG1, PHF19, BCAR3, SAMD1, ADAMTS1, MED12, PKMYT1, BAMBI, FUBP1, OGFOD1, ANKRD54, ACTN4, DCPS, CMTM8, SUPT6H, TSEN2, PHF10, PELP1, KLF5, MYLK, INTS3, ZNF444, PSMC5, SMOX, NHSL3, CINP, CCNE1, XAB2, PLCG1, NUMB, ACOT2, SNRPA, PNPLA6, MAN2A2, TTYH3, NIPA2, EPHA2, SYNJ2, RAD23A, ESYT1, SLBP, IGF1R, ZNF395, SH2B1, AUH, ACO2, WBP11, RAVER1, TACC2, SRRM2, COPRS, TPX2, WDR82, DHX34, PIEZO1, HES4, DDX23, PLEKHB1, PPP1R8, CENPB, KEAP1, DGKZ, AFG3L2, ATPAF1, DACT2, ERCC8, BCL2L1, RABL2B, RNPEP, GAS2, CREBBP, RRP36, GINS3, GLRX5, E4F1, ACO1, BICRA, FAF1, RABL6, RANBP1, SOX4, EIF4ENIF1, UBE2A, ACTG1, FBRS, VIM, ACTN1, GTF3C1, TMEM126A, SLC25A32, WASF1, HMGA1, EWSR1, ATP8B2, ZNF669, TNFAIP3, KHSRP, ZFAND1, TOMM7, NELFCD, ELK1, ANK3, PEX5, ICOSLG, SLC35A4, TKT, DDAH1, GPI, PPP5C, RBMS2, RBP4, SCD, PXMP2, PACS2, LPCAT1, EBNA1BP2, NTN4, PSMB2, SCARB1, AP3M2, CYP2S1, SF3A1, SOX21, FADS2, SMARCD3, ADAMTS12, ZNF623, TRAP1, TESK1, TRNAU1AP, TOB2, POM121, PPIF, KRT8, DPY19L4, TAGLN2, RNF126, RBM10, HES6, NUP188, IQCE, KDM2A, CREB3L2, GPATCH8, CYTH3, TIMM44, BUD23, BTG1, TPRA1, CARS2, XPO6, TBCD, OPA3, RBM22, STIP1, CASP2, HSD17B10, CEP170B, TMEM203, MYG1, CNDP2, DOCK9, YWHAH, LSM10, TEDC1, RPA1, SBNO2, DCBLD1, SAMD4B, CD320, CCN2, MAD1L1, RDH13, ARHGEF1, ENTREP3, CORO1C, GOT2, HNRNPC, PLEKHF2, ADISSP, LARP1, TFB2M, THBS1, GTF2IRD2B, MGRN1, SMIM12, FAM91A1, HDAC5, POLM, INAVA, CTU1, ABCB10, TMEM248, SHMT2, PRPF4, COQ5, NPM3, LAMP1, CCDC149, LAPTM4B, ATXN2L, PPRC1, CDS2, POLDIP3, SAPCD2, NOC2L, SYMPK, SMPD4, ATP11A, ERI3, EFHD2, PDSS1, CMTM3, FOXA1, PIP5K1A, CS, DDX51, CNNM3, DBN1, ATP6V0A2, TCOF1, SMAD3, PLCD3, NFYC, POLR3C, COPS3, HADH, NOL6, GATA6, ZNF622, DUSP6, RETREG2, FGFRL1, EPAS1, FOXP4, TEDC2, UBAP2, EHMT1, PPP3CC, ASH2L, RNF44, DAP, DIP2B, HNRNPUL1, TJP2, RPL18, PLXND1, POLE, SLC12A7, MID1, EPN1, MPRIP, SAP30, NCK2, SNX7, RHBDF2, SOX12, DVL2, EAF1, DCP1B, PABPC4, TAF6, MAT2B, MGAT5, DPH1, DHX38, METTL2B, PTPMT1, RARA, QDPR, ADK, TNPO3, KAT5, EGLN1, DROSHA, AKAP8L, CTNNA1
Column: mmc4.xlsx-DEGS-genes_up-regulated_in_the_transcriptome
Caption: Multimedia component 4

Genes (91): FOXA1, XBP1, SMAD2, ZEB2, U2AF2, KLF3, HNRNPLL, RELB, HOXA5, TCF7L1, HSF2, STAT3, RBM22, ATF2, WT1, SMAD4, ZNF622, ETV1, RUNX2, ZNF25, SIX4, IRF4, NR2E1, TCF4, RUNX1, GTF2B, NANOG, AHR, JUN, YBX1, TAF15, AGO2, HSF1, EGR2, TCF3, SNAI1, ATM, KLF9, ZNF148, BCLAF1, FOXO1, SRSF9, MEF2A, HNRNPK, ESRRG, ARID1A, SSB, SP100, RBM39, NKX2-1, FOXC2, PTBP1, MYCN, NFE2L2, ESR2, LIN28B, MYT1L, HES1, SMAD3, ZNF431, HNF1B, NFATC3, GABPA, U2AF1, TFAP4, ESR1, ETS1, HOXA10, HOXB4, FLI1, PRDM14, SOX2, ETV6, TARDBP, PITX2, SNRNP70, ZNF665, NFKB1, SALL4, GATA6, MAF, TF, NR5A2, ELK1, CEBPD, ELF5, ZNF254, ELK3, TFAP2C, ZIC5, MITF
Column: mmc5.xlsx-Sheet1-Results_of_TF_Enrichment
Caption: Multimedia component 5

Paper: PMC9170612
